Paper: PMC7293080
Source: Rummagene, which extracts columns of genes from supplementary tables. Genes are given as human symbols even where the study used another organism, and not in the table's order.

Column: CAS-111-1921-s005.docx-0-Antigen
Caption: Link 48 [Dako]. The primary antibodies used in this study are listed in Table **S1**  Table S1  Click here for additional data file
Genes (7): CD8A, CD4, CD274, NCAM1, CEACAM8, FOXP3, MSR1
